Gene lists read by software from the paper's tables and supplementary files (Rummagene). Names were converted to human gene symbols, whatever the organism studied; row order is not kept.

Genes (14): ALDH1A1 DRD2 EN1 FOXA2 GAPDH KCNJ6 LMX1A MAP2 NR4A2 POU5F1 PTX3 SLC6A3 SOX2 TH
Column: 41598_2022_22158_MOESM1_ESM.docx-1-GENE
Caption: and imaged using a Zeiss LSM800 confocal microscope (Zeiss, Oberkochen, Germany). Refer to Table **S1**  Supplementary Information 1

Paper: PMC9562300
